Paper: PMC11389775
Source: Rummagene, which extracts columns of genes from supplementary tables. Genes are given as human symbols even where the study used another organism, and not in the table's order.

Column: IJM-16-560.nxml-Table_2-No; IJM-16-560.nxml-Table_3-No
Genes (10): C2, PLAC8, C5, C4A, SUPT20H, C6, C3, C12orf57, C7, C9
